Paper: PMC13056084
Gene lists read by software from the paper's tables and supplementary files (Rummagene). Names were converted to human gene symbols, whatever the organism studied; row order is not kept.

Column: pnas.2537271123.sapp.pdf-2-Unnamed_0; pnas.2537271123.sapp.pdf-2-HC_1
Genes (8): GZMK KLRD1 GNLY PRF1 NKG7 GZMB CD69 IFNG

Column: pnas.2537271123.sapp.pdf-84-Marker
Genes (27): IL7R CD86 CR2 CD27 IL2RB CCR6 TNFRSF13C CXCR3 CD24 CX3CR1 CD19 CCR7 CD28 CD80 CD4 CXCR4 SDC1 CXCR5 CD38 CD8A CD14 B3GAT1 CD69 NCAM1 PDCD1 CD5 SELL

Column: pnas.2537271123.sapp.pdf-85-IgG-Fc
Genes (10): CTLA4 ICOSLG CD74 ADGRG1 CD274 TLR4 ICOS BTLA TIGIT CCR3

Column: pnas.2537271123.sapp.pdf-86-Brain-homing
Genes (27): CCL5 CXCR3 CCR5 SELPLG CCL3L1 CCR1 CXCR6 CD99 ITGB2 CCL4 CCR10 ITGAM CCL4L2 CXCR4 CXCR5 CCR7 ITGB1 SELL CX3CR1 ITGA4 XCL2 XCL1 CCR4 ITGAL CCR6 CCL3 CCR2

Column: pnas.2537271123.sapp.pdf-86-Cytotoxicity
Genes (16): TYROBP GZMH GZMM KLRD1 KIR3DL2 KLRB1 GZMK GNLY GZMA NKG7 NCR1 KLRK1 GZMB KIR3DL1 SLAMF7 SLAMF6

Column: pnas.2537271123.sapp.pdf-86-Proliferation
Genes (36): TTK AURKB TPX2 HJURP MKI67 TOP2A TMPO KIF20B BUB1 CDC25C RANGAP1 CDC20 TUBB4B TACC3 CKAP2 GTSE1 HMGB2 KIF2C CKS2 UBE2C KIF11 NUF2 DLGAP5 CKAP2L CCNB2 CENPF ANP32E CDCA2 CDCA3 NUSAP1 CKS1B NDC80 CDK1 BIRC5 NCAPD2 SMC4

Column: pnas.2537271123.sapp.pdf-87-ECT2
Genes (14): G2E3 LBR CKAP5 AURKA KIF23 HMMR GAS2L3 CENPA ANLN PSRC1 NEK2 CBX5 CTCF CENPE
